Gene lists read by software from the paper's tables and supplementary files (Rummagene). Names were converted to human gene symbols, whatever the organism studied; row order is not kept.

Genes (23): GCG, GDF15, GPD2, NDUFA13, NDUFA2, NDUFA5, NDUFA7, NDUFA8, NDUFAF1, NDUFAF3, NDUFB3, NDUFB6, NDUFB8, NDUFC1, NDUFC2, NDUFS2, NDUFS3, NDUFS4, NDUFS8, NDUFV1, NDUFV2, PRKAA1, PRKAG2
Column: 13098_2024_1397_MOESM1_ESM.xlsx-Table_S1-Unnamed_1

Genes (16): GDF15, GPD2, NDUFA13, NDUFA2, NDUFA5, NDUFA7, NDUFAF1, NDUFAF3, NDUFB6, NDUFC1, NDUFC2, NDUFS4, NDUFS8, NDUFV1, NDUFV2, PRKAG2
Column: 13098_2024_1397_MOESM1_ESM.xlsx-Table_S6-Unnamed_1

Paper: PMC11241920
